Source: Rummagene, which extracts columns of genes from supplementary tables. Genes are given as human symbols even where the study used another organism, and not in the table's order.

Genes (5): CACNA1D, NADSYN1, KRTAP5-7, GLIS3, DHCR7
Column: oncotarget-07-22140.nxml--Gene
Caption: show. Similarly, the most common location was unspecified (i.e., location unspecified) CUP which had **2**  Association data for the most significant SNPs in the analysis of subgroups of CUP patientsGLIS3CACNA1DRP11-454P21.1C6orf223***DHCR7NADSYN1KRTAP5-7

Paper: PMC5008350
